Paper: PMC9744938
Gene lists read by software from the paper's tables and supplementary files (Rummagene). Names were converted to human gene symbols, whatever the organism studied; row order is not kept.

Column: DataSheet1.PDF-0-Master_Regulator
Caption: Click here for additional data file
Genes (10): FCAR, AVPR2, SP7, CGAS, DUSP22, GLI3, SCLT1, TNK1, ANO6, MAPK1

Column: DataSheet1.PDF-1-ZHX2
Caption: Click here for additional data file
Genes (40): MAP4K1, CCL11, S1PR5, RASD1, ADRA2C, RNF8, PDE6G, IGF2BP2, STC1, GATA3, CTH, DNM1, EPS8, LTBR, NDST1, FOXP1, EDN2, ARAF, CSF2RA, CD46, DNMT3A, ELF4, FES, CMKLR1, SLC34A1, DRD3, CHRNB2, RASA1, OXTR, PTPN7, RIGI, RAP2B, SIRT1, EDNRA, TLR9, PML, PLCD4, NRP2, KLRC2, TGM2

Column: DataSheet1.PDF-2-MAPK3
Caption: Click here for additional data file
Genes (40): PTPN18, RHOB, PLCE1, TREM1, DUSP7, UBASH3A, APOC1, SPI1, GRM4, ADCY5, SULF1, CDK5R1, ELF1, PLA2G5, DUSP2, MECOM, CD79B, JAK1, MGAT5, PRKAB1, PTGER4, STAT5B, ATE1, PPP2R2C, PLAAT4, MFN2, MC1R, CSF1R, TBXA2R, PROC, GLRX, DRD2, CD247, NKX2-3, BRAF, CHKA, POR, DUSP9, DUSP3, IFNAR1
